Source: Rummagene, which extracts columns of genes from supplementary tables. Genes are given as human symbols even where the study used another organism, and not in the table's order.

Genes (19): PRDX1 MBP CBR1 ANXA5 ALDOC HBB PGK1 PGAM1 GFAP HSPA9 PPIA NEFL NEFM ANXA2 PEBP1 ACTB PLIN1 PRDX6 SCN2A
Column: Table_2.xlsx-AAb-Protein_symbol
Caption: and quantify the binding of serum AAbs to their targets by Two Dimensional-Western blot (**2**)  Click here for additional data file

Paper: PMC6193075
